Paper: PMC6667802
Source: Rummagene, which extracts columns of genes from supplementary tables. Genes are given as human symbols even where the study used another organism, and not in the table's order.

Column: Table_2.XLSX-RPCs-annot_symbol
Caption: points are RPCs. We observed similar methylation patterns for retinal phenotype-related genes (Figure 1B, **Supplementary Table S2**)  Methylome states of promoters of genes necessary for RPC and retinal neuron phenotypes in genomic DNA isolated from human fetal retinas. All highly-methylated genes are labeled in orange bold/italic  Click here for additional data file
Genes (25): ASCL1 SIX3 DLL1 CDC25B SOX2 PTCH1 LHX2 BMPR1B REST PAX6 BMPR1A GLI1 HES5 MAB21L2 VSX2 HES1 RAX SUFU IKZF1 SIX6 NOTCH1 SOX9 GLI2 PTEN CCND1

Column: Table_2.XLSX-AC_precursors-annot_symbol
Genes (18): NEUROD1 TFAP2B BHLHE22 FOXN4 NEUROD4 NEUROD6 EBF3 PTF1A NR4A2 TFAP2A ISL1 SATB2 BARHL2 PAX6 DLL4 TFAP2C RORB NEUROD2

Column: Table_2.XLSX-Mature_AC-annot_symbol
Genes (35): CALB1 ISL1 STX1A NEUROD1 SLC17A8 MEGF10 FBXO32 SOX2 SLC6A9 DAB1 NPY NEUROG2 NEUROD6 CDKN1C FREM1 EBF3 BHLHE22 GJD2 DLX2 GAD2 CALB2 DDC TVP23A IGFBP2 GTF2H4 CHAT NEUROD2 TH SATB2 RGS5 SLC18A3 PAX6 ARC GAD1 MEGF11

Column: Table_2.XLSX-HC_precursors-annot_symbol
Genes (12): TFAP2A PAX6 FOXN4 PROX1 RORB ONECUT2 SALL3 PTF1A DLL4 TFAP2B ONECUT1 LHX1

Column: Table_2.XLSX-Mature_HC-annot_symbol
Genes (9): DLX2 SALL3 CALB1 PROX1 NEFM GJA10 MEGF10 MEGF11 LHX1

Column: Table_2.XLSX-RGC_precursors-annot_symbol
Genes (14): POU4F2 EBF4 EBF2 ISL2 EBF1 POU4F1 EOMES EBF3 DLX2 ATOH7 SHH BARHL2 ISL1 DLX1

Column: Table_2.XLSX-Mature_RGCs-annot_symbol
Genes (27): DLX2 GRIK4 TUBB3 EBF2 EOMES OPN4 EBF1 GDF11 POU4F2 UBE3C PAX6 DLX1 NEUROD2 INA GAP43 SNCG EBF3 EBF4 BARHL2 DRD4 THY1 UCHL1 NEFM ISL2 POU4F1 ISL1 SHH

Column: Table_2.XLSX-BC_precursors-annot_symbol
Genes (16): BHLHE22 ISL1 EBF3 IRX5 EBF1 OTX2 NEUROD1 EBF4 NEUROD4 NEUROG2 BHLHE23 VSX1 IRX6 EBF2 VSX2 ASCL1

Column: Table_2.XLSX-Mature_BC-annot_symbol
Genes (18): CABP5 ISL1 HCN4 NEUROD1 PRKCA SYT2 KCNIP3 BHLHE22 IRX6 VSX2 CABP1 TACR3 GRM5 IRX5 VSX1 GRM6 PRKAR2B GNAO1

Column: Table_2.XLSX-Cone_precursors-annot_symbol
Genes (14): PIAS3 OTX2 RXRG NR2F2 NEUROD1 NR2F1 ONECUT2 PRDM1 RORA OPN1SW RORB THRB ONECUT1 CRX

Column: Table_2.XLSX-Mature_cones-annot_symbol
Genes (17): GNGT2 RORA THRB NEUROD1 RXRG CNGB3 PRDM1 DLG4 PIAS3 SALL3 CRX RORB OTX2 NR2F1 OPN1SW NR2F2 NT5E

Column: Table_2.XLSX-cone_phototransduction-annot_symbol
Genes (18): GNB5 RCVRN RDH12 RDH8 PDE6C GNGT2 SLC24A1 GNAT2 RGS9BP RGS9 ABCA4 PDE6H SLC24A2 CNGA3 GUCY2D CNGB3 OPN1SW GNB3

Column: Table_2.XLSX-Rod_precursors-annot_symbol
Genes (13): PDE6B NR1D1 PIAS3 CRX NR2E3 NEUROD1 PDE6A OTX2 RB1 NRL RHO PRDM1 RORB

Column: Table_2.XLSX-Mature_rods-annot_symbol
Genes (10): PDE6B PDE6A NRL CRX GNAT1 DLG4 OTX2 RHO RCVRN NR2E3

Column: Table_2.XLSX-rod_phototransduction-annot_symbol
Genes (23): RGS9 RGS9BP RDH12 RHO RCVRN GUCY2D GNB1 GNB5 SAG CNGA1 GUCA1A GUCA1B CNGB1 SLC24A2 GRK1 SLC24A1 PDE6G PDE6A GNAT1 ABCA4 PDE6B GNGT1 RDH8
